Paper: PMC6352710 (part 13 of 14)
Source: Rummagene, which extracts columns of genes from supplementary tables. Genes are given as human symbols even where the study used another organism, and not in the table's order.

Column: mmc8.xlsx-Data_S7_Curated_geneset_list-Unnamed_233
Genes (28): UBA52, SLC6A15, ATP1B3, C20orf173, IL1R1, OR5AR1, SYN1, SLC22A8, MSH2, ZNF19, MAP2K2, CCL4, TRIP12, GRM7, NUP37, MAP4K1, CD207, SKP2, FSHR, G0S2, RXFP3, PSMD8, HS6ST1, GALNT10, OR4M2, CACNA1I, IFI6, PIK3R5

Column: mmc8.xlsx-Data_S7_Curated_geneset_list-Unnamed_234
Genes (27): SLC4A7, PIGV, RNF144B, PSMD9, NOS1, OR52A1, PLA2G3, STEAP3, TNIP2, OR4F6, WNT16, ZNF20, TNFRSF1A, MAP2K6, OR2AE1, CACNA1H, UBA7, AMH, GRM1, UBE4A, VHL, STT3B, GAST, PAK1, SYN2, CCL5, CHST2

Column: mmc8.xlsx-Data_S7_Curated_geneset_list-Unnamed_235
Genes (24): SLC47A1, VEGFD, SYT1, OR4F15, DUSP9, PSMD10, CHRNA9, IL2RA, OR51E2, OR6C3, SLC4A8, FBXO44, CACNA1G, PAK2, LPAR3, CCL7, PRNP, PNPLA8, EDEM2, ZNF23, NUP85, NOS2, SLC35H1, CHST3

Column: mmc8.xlsx-Data_S7_Curated_geneset_list-Unnamed_236
Genes (25): TAB3, PSMD11, CD44, CCL11, NOS3, NUP155, C8B, F2RL3, NUP214, CD36, SLC29A3, OR4F16, NSDHL, PDYN, PRKN, IL20RB, WASL, FPR1, PPM1A, ALG12, OR1L4, UGGT2, RALBP1, ZNF26, PSPN

Column: mmc8.xlsx-Data_S7_Curated_geneset_list-Unnamed_237
Genes (28): FPR2, UBE2D1, AAAS, OR51Q1, PPM1B, TRAT1, NAGPA, AURKA, NUP155, CCL16, RPS6KA4, PSMF1, GABBR1, CACNA1A, OR7G2, ALG13, IL21, NUP93, PCCA, DPYSL5, ZNF28, GHRL, RASGRP3, SLC35C1, HSP90AB1, PSMD12, ATP2A1, CHRNA6

Column: mmc8.xlsx-Data_S7_Curated_geneset_list-Unnamed_238
Genes (28): PAK6, ARIH1, EDEM2, MAPK3, HS2ST1, ATP2A2, SLC22A15, UBE2D2, PSMD13, NPEPPS, UNC5A, OR51G1, CHRNA5, MSH3, PRKCSH, PCCB, SAR1B, CCL17, ZNF33A, TNFSF18, NUP58, BUB1, OR4C3, GNG13, CACNA1B, OR7G3, CAMK2A, FPR3

Column: mmc8.xlsx-Data_S7_Curated_geneset_list-Unnamed_239
Genes (28): ZNF33B, CAMK2B, RPS6KA4, CACNB1, ASB3, BUB1B, IL2, ANAPC13, SEMA5A, SEC24C, ACOX1, AVPR2, OPN3, ATP2A3, CRK, OR4S1, CCL19, OR2Z1, RGMA, PSME1, HEPH, UBE2D3, SDC3, GRIK5, SIRT1, ALG1, PENK, OR7A10

Column: mmc8.xlsx-Data_S7_Curated_geneset_list-Unnamed_240
Genes (28): ARTN, ZKSCAN1, C8G, CACNA2D4, RCHY1, CAMK2D, FUT8, CYCS, POM121, CHRNA4, DZIP3, TRPC7, MED31, PF4, SLC39A4, IL20RA, NTSR2, CACNB2, OR51I1, TFDP1, NPB, PROC, NUP93, PSME2, CCL20, OR10K2, DCTN4, NRAS

Column: mmc8.xlsx-Data_S7_Curated_geneset_list-Unnamed_241
Genes (28): SPC25, ABHD5, ST6GALNAC3, OR51I2, UBE3C, UBE2N, BMPR2, FSHB, NUP58, SEH1L, PDCD1, CACNB3, PAK5, ATP2B2, OR10K1, UTS2B, GRIN1, SH2B1, NUP153, HSPA6, S1PR5, CCL21, PRKACA, RPS6KA5, PROS1, CRKL, ZNF37A, TK2

Column: mmc8.xlsx-Data_S7_Curated_geneset_list-Unnamed_242
Genes (29): PRKACB, CACNB4, GALNT10, POM121, CCL22, OR52D1, ATP2B3, TAOK1, DCAF1, RDH11, BMPR1A, EIF5A2, MAPK7, PMCH, NGEF, ZNF43, ANAPC5, CD24, GRIN2A, TUBA4A, OR6Y1, SLC12A6, TKFC, CASP1, ZFP36L1, PTK2, FSHR, C9, CCNE1

Column: mmc8.xlsx-Data_S7_Curated_geneset_list-Unnamed_243
Genes (27): CHRNA7, ANAPC7, MUC13, SLIT2, GALR1, GAST, HS3ST4, SAR1B, ZNF45, OLR1, CCL25, TUBG1, TRIM25, KEAP1, KCNAB1, OR52H1, FGF19, OR6K3, DCC, SRGAP1, POLD4, CUL1, IL6R, WSB1, PNOC, PGM3, PRKACG

Column: mmc8.xlsx-Data_S7_Curated_geneset_list-Unnamed_244
Genes (26): RNF138, ZNF221, SEMA6A, NTN1, OR1C1, KIF26A, PRKAR1A, MAPKAPK3, OR2L8, RAC1, ALDH5A1, HS3ST3B1, ANGPTL4, CUL7, BMPR1B, RAE1, CDC42, P2RX1, UGGT1, ACKR1, OR5V1, GRIN2B, P2RY13, MGAT4A, RAD1, CXCL6

Column: mmc8.xlsx-Data_S7_Curated_geneset_list-Unnamed_245
Genes (26): FZD2, SHTN1, HSD17B12, ROCK2, CHRNA1, OR1A2, CRLF2, CDH1, RAD9A, ZNF222, GNG2, OR2AK2, FBXO2, HS3ST3A1, GALNT15, PSMD6, CALM1, NUP133, DHX58, UBE2J1, OR2B2, C1GALT1, P2RY1, SOS1, PIK3R3, CXCL11

Column: mmc8.xlsx-Data_S7_Curated_geneset_list-Unnamed_246
Genes (27): DNAJC5, TOMM22, EVL, SPTBN4, HS3ST2, FBXW8, PRKAR1B, OR2L3, PCYT1A, GRIN2C, SERPINE1, SOS2, RAD17, CD72, CXCL5, PJA2, OR6C3, MAPK1, CLCA1, IL6ST, ZNF136, OR2F1, TYMS, GALNTL5, WNT4, IKBKG, NLRX1

Column: mmc8.xlsx-Data_S7_Curated_geneset_list-Unnamed_247
Genes (26): OR2M2, CHRM5, OR2B6, IFITM1, SERPINB2, OR1L4, RAD21, CYP39A1, HS3ST1, SEC24D, PRKAR2A, SEMA3E, FBXO6, PTPRC, MAN1C1, E2F1, POMC, IFNK, SIKE1, XCL1, C1GALT1, OR1I1, DUSP14, ZNF138, CALM2, ANAPC11

Column: mmc8.xlsx-Data_S7_Curated_geneset_list-Unnamed_248
Genes (26): RAC1, AK3, ARHGEF11, FBXO4, CX3CL1, DOLPP1, MAP4K2, PPBP, PIAS1, GABBR1, NUP153, OR1J4, CHUK, IL7, GALNT18, CALM3, ZBP1, OR52E4, MRC2, PRKAR2B, OR2T33, GRIN2D, ZNF140, UBE2D4, RANBP2, PRKAG2

Column: mmc8.xlsx-Data_S7_Curated_geneset_list-Unnamed_249
Genes (26): MAPK8, FBXO3, OASL, DYNC2LI1, F11R, GRIP2, UPF3B, CXCL12, OR2M7, ZBTB16, OR4C3, RANGAP1, GALNT16, RAC2, UNC93B1, AVP, TIAM2, GALNT7, ZNF141, CDC20, CHRNA3, HSD17B7, CDK1, PRKX, PF4, SLC22A11

Column: mmc8.xlsx-Data_S7_Curated_geneset_list-Unnamed_250
Genes (25): NPFFR1, PDE11A, GNG12, OR2G6, MUC3B, EGFR, SOCS1, KCNH6, CHRNA2, CDC27, CXCL2, DEFB126, RB1, OR4S1, UPF3A, FARP2, GBP1, MED15, ASB1, OR2M4, OR52N2, AVPR1A, B3GNT5, ZNF154, RAF1

Column: mmc8.xlsx-Data_S7_Curated_geneset_list-Unnamed_251
Genes (26): OR2L2, OR52E6, ACSL5, TLR10, PRKCB, SRGAP3, PDE1A, NPB, AVPR1B, GBP2, IRS2, B3GALT5, MAPKAPK2, ZNF155, CXCL3, RBBP4, UBA52, NTN4, ASB4, NR3C1, CDC34, SRPRB, SLC7A10, OR2A25, CXCR5, CAMK4

Column: mmc8.xlsx-Data_S7_Curated_geneset_list-Unnamed_252
Genes (26): OR1L6, P2RY12, CAPZA1, RDX, BMP2, CDC42, CBL, ZNF157, UBE2D1, GH1, SLC2A9, PRKCA, OR2K2, ACTB, CAMK2A, B3GALT2, INPP5K, PPY, EGF, OR52N5, ANGPT4, RBBP7, ASB2, RBX1, S1PR2, UTS2B

Column: mmc8.xlsx-Data_S7_Curated_geneset_list-Unnamed_253
Genes (23): CAPZA2, ABCB4, PDE2A, EIF4G3, SLC38A1, UBE2E1, PDPK1, RRAS, SLC2A1, MAN1A1, LTB4R, AVPR2, OR2J3, PF4V1, SLC17A7, SPCS3, OR7A17, RBL1, RELA, NGEF, OR5C1, GH2, ZNF175

Column: mmc8.xlsx-Data_S7_Curated_geneset_list-Unnamed_254
Genes (22): OR2B3, PHYH, ERAP1, RPL3, PDE3A, OR5L2, GRIK4, TAOK3, CAMK2B, ZNF180, CASP1, ROBO1, BMP7, ST6GAL1, RBL2, OR1K1, GALR1, SLC17A6, WEE1, GHR, CEBPA, RIPK2

Column: mmc8.xlsx-Data_S7_Curated_geneset_list-Unnamed_255
Genes (22): MUC5B, CASP2, PIK3C2A, PDE3B, CCND1, NUP107, IFNL3, OR52N4, OR5K1, ROBO2, OR2A5, LAT, ZNF184, PIK3CA, XPO1, P2RY8, FADD, CAMK2D, RPL3L, GNG12, OR1C1, SOCS2

Column: mmc8.xlsx-Data_S7_Curated_geneset_list-Unnamed_256
Genes (23): NTF4, GCG, CHRNB1, SLC44A2, PIK3C2B, YWHAE, ZNF189, KLHL20, RHOA, SQSTM1, CASP4, OR1A2, RPL4, SST, RFC2, ROCK1, PDE6A, PIK3CB, B3GAT1, IFNL1, OR2A7, LTB4R2, SYN3

Column: mmc8.xlsx-Data_S7_Curated_geneset_list-Unnamed_257
Genes (24): KCNK16, RPS6KA1, A4GALT, SSTR1, TNFRSF21, SLC39A10, ZKSCAN8, OR2F1, PIK3CD, BTRC, RPL5, PDE6G, OR52E8, IL1B, CCL28, CHRNB2, PIK3C2G, YWHAG, RFC3, GCGR, CASP8, RAD51, OR51T1, UBE2S

Column: mmc8.xlsx-Data_S7_Curated_geneset_list-Unnamed_258
Genes (24): SSTR2, SOCS3, OR51A4, NMUR2, OR2B6, OR9G1, KIF4B, ELOC, RPL6, OR10J1, MCOLN1, FAS, CHRNB3, PIGB, RFC4, ALMS1, ZNF200, NCALD, RPS6KA2, PIK3R1, MRAS, PIK3C3, EEA1, PDE9A

Column: mmc8.xlsx-Data_S7_Curated_geneset_list-Unnamed_259
Genes (24): PIK3R2, RFC5, IFNL2, ZNF202, SSTR3, OR13J1, GRB2, RPL7, OR1J4, UBE2L6, PYY, PRKCG, PDE1B, NLRC5, ATP10A, RPS6KA3, OR8B8, B3GNT4, CHRNB4, PIK3CA, NTF3, TUBA1A, STX7, OR51A2

Column: mmc8.xlsx-Data_S7_Curated_geneset_list-Unnamed_260
Genes (24): ZNF205, IL1R1, OR8J3, SSTR4, OR10A3, FASLG, ELOB, RPL7A, EIF4E2, POMT1, TIAM2, PDGFA, ACKR3, PIK3CB, RAPGEF1, P2RX2, MIS12, RPA1, PLCG1, OR2T2, CAMKK1, CASP9, ATP10D, RRAS

Column: mmc8.xlsx-Data_S7_Curated_geneset_list-Unnamed_261
Genes (24): PIK3CD, OR5B12, CD44, PLCG2, CYSLTR2, RPL8, RNF135, PDGFB, SLC24A3, RXRA, ZNF208, S1PR4, CXCL8, OR2T5, GOLGA2, SSTR5, GJA10, IFNW1, OPN1MW, CENPM, OR2M4, TP53, PYCARD, RPA2

Column: mmc8.xlsx-Data_S7_Curated_geneset_list-Unnamed_262
Genes (24): OR56A3, RPL9, PIK3CG, RPA3, TBK1, P2RY13, BRS3, PDE6B, SYVN1, FAS, SLC12A5, OR11A1, OR5K2, KCNAB2, NUP155, PPBP, RAC2, CTSA, OR2L2, ZNF213, CASP10, NUP37, PTAFR, MAPK12

Column: mmc8.xlsx-Data_S7_Curated_geneset_list-Unnamed_263
Genes (25): UBE2R2, OR2K2, TSLP, PTCH1, PIK3R1, PARP3, OR56A5, XCL2, CD274, PDPK1, CENPO, OR2A42, G6PC2, RPL10, STX16, SCTR, SCN1B, ZNF214, NR4A1, OR10H3, RPS27, IKBKG, ISG15, SMN1, DVL3

Column: mmc8.xlsx-Data_S7_Curated_geneset_list-Unnamed_264
Genes (26): DET1, SLC4A5, PLA2G2C, PTGDR, CENPU, OR7A17, P2RX6, SMN2, STX11, ZNF215, GALNT3, RPL11, SCN2A, IL4, OR2T27, RIPK1, PIK3R2, NUP93, OR51B2, RPS27A, UBA52, TAC1, RACGAP1, ERBB2, PECAM1, OR10G3

Column: mmc8.xlsx-Data_S7_Curated_geneset_list-Unnamed_265
Genes (25): RIPK2, PEX19, RPL12, GNG13, SNRPB, SCN2B, PPP2CA, DPY19L4, P2RY14, ZNF223, OR10G2, PTGER1, IL4R, EIF4A3, PI4KA, NUP85, FASLG, DVL2, RRM2, TACR2, OR5AK2, PDIA3, STX10, OR2T35, OR5L2

Column: mmc8.xlsx-Data_S7_Curated_geneset_list-Unnamed_266
Genes (26): BID, NUP58, OR52L1, OR10H2, TAC3, OR4A47, NTRK2, PF4, CEP76, PPP2CB, PI4KB, ZNF224, ABCD3, IL5, GSK3A, RPL13, SNRPD1, FADD, CLIP1, ACTN2, XPO1, GXYLT1, NPFFR1, SCN4A, PTGER2, OR5K1

Column: mmc8.xlsx-Data_S7_Curated_geneset_list-Unnamed_267
Genes (26): OR10H1, CDK1, SNRPD2, BLNK, OR5B3, YWHAB, TACR1, MGAT5B, SCN5A, RANBP2, PIP4K2A, CHRNA6, IL5RA, DSN1, RPL15, TAX1BP1, GCG, PTGER3, PF4V1, TGFA, GRPR, SEC13, SEC61A2, OR2AG2, ZNF225, NTRK1

Column: mmc8.xlsx-Data_S7_Curated_geneset_list-Unnamed_268
Genes (25): CENPK, GAB2, PPP2R1A, GLRA3, KCNK17, RAC3, IL6, YWHAZ, RGS17, SNRPD3, CENPT, PSTPIP1, OR52B4, OR9K2, PTGER4, GCGR, GNB4, DPY19L1, ZNF226, TACR3, PLA2G1B, RPL17, ICOS, SCN7A, PFN1

Column: mmc8.xlsx-Data_S7_Curated_geneset_list-Unnamed_269
Genes (22): RPL18, SERPINA1, CEP290, RHAG, CHRFAM7A, ZNF227, SCN8A, TBXA2R, PTGFR, POM121, OR2W1, OR7C2, CYSLTR2, PLA2G2A, SNRPE, OR10J1, ZFP36, RNF220, ATG12, ANAPC2, OR4Q3, RXRB

Column: mmc8.xlsx-Data_S7_Curated_geneset_list-Unnamed_270
Genes (23): PPP2R1B, TBXA2R, SDCBP, SNRPF, EDC3, CD4, PLA2G4A, NUP153, OR8B8, CEP63, C3, OR10T2, OR7A5, PTGIR, RPL18A, PIK3CA, SLC5A7, ZNF112, COP1, OR4M1, SEC61A1, RXRG, KCNH7

Column: mmc8.xlsx-Data_S7_Curated_geneset_list-Unnamed_271
Genes (22): OR2T1, UBA6, KCNQ4, SLC28A3, OR10A3, PIK3CB, SNRPG, PARD3, RBX1, DHFR, PLA2G5, UBE2L6, ZNF230, GFRA4, ANAPC4, CEP70, PTH, RPL19, C3AR1, RXRA, NUP214, OR7C1

Column: mmc8.xlsx-Data_S7_Curated_geneset_list-Unnamed_272
Genes (19): ZFP36L1, PTHLH, TRH, ZNF655, B9D2, KCNAB3, HCRTR1, OR2B3, PPP2R5A, RASSF1, PLD1, OR6N2, PIK3CG, ANP32A, OPN1MW, SH3KBP1, RPL21, RPS6KA5, SLC39A8

Column: mmc8.xlsx-Data_S7_Curated_geneset_list-Unnamed_273
Genes (21): KCNG4, OR4F3, TRHR, OR10X1, PTH1R, RPL22, ZNF426, PIK3R1, PLD2, PPP2R5B, MAPKAPK2, OR11A1, DVL1, OR2J3, CNOT12, TPR, ABCG4, HCK, NDEL1, ANAPC1, HCRTR2

Column: mmc8.xlsx-Data_S7_Curated_geneset_list-Unnamed_274
Genes (20): OR4E2, PLIN1, SEMA4A, OR10H3, TSHB, OR14J1, ABCG5, KCNB2, CD14, PTH2R, KHSRP, ZNF343, SKP2, PIK3R2, CDT1, OR6K2, CFH, PPP2R5C, RPL23A, GORASP1

Column: mmc8.xlsx-Data_S7_Curated_geneset_list-Unnamed_275
Genes (19): PPP2R5D, OR4D1, ROBO3, HGF, ZNF557, CXCL16, OR10G3, AIM2, OR10C1, PLTP, PLA2G4A, OR10Z1, TNFSF13, RPL24, GNG8, ABCG8, RET, SEH1L, TSHR

Column: mmc8.xlsx-Data_S7_Curated_geneset_list-Unnamed_276
Genes (17): KCNK6, RPL14, MAPK3, OR2A2, OR2W1, HRH4, BCO1, PIK3R4, TBL1XR1, LY86, C5, PLAT, OR10G2, UBE2W, OR5AC2, RPL26, KIF18A

Column: mmc8.xlsx-Data_S7_Curated_geneset_list-Unnamed_277
Genes (18): PNLIP, ZNF419, OR10H2, PLAU, SMC1A, UBE2K, PPP2R5E, C5AR1, GNB4, SH3GL2, ATG5, CNOT9, PICK1, TCF7, OR1D2, RPL27, OR2T1, OR2T5

Column: mmc8.xlsx-Data_S7_Curated_geneset_list-Unnamed_278
Genes (20): CENPH, OR14I1, OR2H1, RPL30, STX8, PNLIPRP2, MAPKAPK2, CDC7, SIAH1, OR10H1, RXFP1, DAPK2, PLAUR, HLA-A, OPN1MW2, SLC13A3, OR1F1, FBXW7, ISG15, ZNF552

Column: mmc8.xlsx-Data_S7_Curated_geneset_list-Unnamed_279
Genes (18): RPL27A, RGS17, SIAH2, SLC30A5, IKBKE, PLCG1, OR1L3, POMC, OR2C1, FGF19, TRIM36, NPS, CNOT8, OR2T2, CDC45, HLA-B, AKAP5, ZNF212

Column: mmc8.xlsx-Data_S7_Curated_geneset_list-Unnamed_280
Genes (18): NUF2, OR1L1, SLC26A6, OR10A6, RPL28, PLCG2, UGT1A9, OPN1LW, CDK1, UBE2Q1, OR3A1, HLA-C, RPL23, RAC1, ZNF613, GABBR2, SKP1, OR7C2

Column: mmc8.xlsx-Data_S7_Curated_geneset_list-Unnamed_281
Genes (17): OR7A5, OR3A2, SLC2A2, SKP2, OR1J2, PPARA, PSMF1, RGR, MAD1L1, SOS1, PLG, OR1L4, RPL29, HLA-DMA, SLC1A1, ZNF442, PRKACA

Column: mmc8.xlsx-Data_S7_Curated_geneset_list-Unnamed_282
Genes (17): SLC1A2, SLC2A4, PRKACB, GHRH, OR8U8, TCF7L2, PLEK, EIF4A3, RPL31, OR10A5, CRLS1, ACD, ZNF556, HLA-DMB, GINS4, OR7C1, RHO

Column: mmc8.xlsx-Data_S7_Curated_geneset_list-Unnamed_283
Genes (16): CXCR4, GHRHR, HLA-DOA, SERPINF2, ZNF606, PRKACG, RLN2, OR2AG1, MAPK1, PSMD6, OR8U9, CROT, SLC1A3, RPL32, SLIT1, MCM8

Column: mmc8.xlsx-Data_S7_Curated_geneset_list-Unnamed_284
Genes (17): RPL34, PPARG, GHSR, OR6K6, HLA-DOB, OPN1SW, ZFP2, GPR68, OR4F3, MAPK8, SMG7, SLIT3, ENAH, CUL1, OR9G9, TREM1, SLC4A3

Column: mmc8.xlsx-Data_S7_Curated_geneset_list-Unnamed_285
Genes (17): PRKCB, OR2S2, OR4E2, MED1, TAAR8, EGFR, BDKRB1, RPL35A, KIF2B, RBM8A, GNG2, SMARCD3, HLA-DPA1, ZNF614, OR6N1, SLC1A4, GIP

Column: mmc8.xlsx-Data_S7_Curated_geneset_list-Unnamed_286
Genes (15): CTSA, BNIP2, BDKRB2, HLA-DPB1, APBB1IP, GIPR, SLC1A5, QRFPR, EP300, NR4A3, OR10C1, OR4D1, RPL37, PAG1, OFD1

Column: mmc8.xlsx-Data_S7_Curated_geneset_list-Unnamed_287
Genes (15): OR14J1, EPAS1, PDE7B, RPL37A, SAA1, PROK1, TUBGCP6, PRKCQ, HLA-DQA1, SLC1A6, SOS1, PPBP, ZNF430, MED18, OR2W1

Column: mmc8.xlsx-Data_S7_Curated_geneset_list-Unnamed_288
Genes (17): RPL38, PRKG1, OR2T1, SOS2, GSK3B, ARHGEF16, PPIA, CDC14A, ZKSCAN3, ELOVL2, HLA-DQA2, OR4A16, SLC1A7, BRCA1, OR4F29, SCT, MCHR2

Column: mmc8.xlsx-Data_S7_Curated_geneset_list-Unnamed_289
Genes (16): PPP2CA, LPCAT2, HLA-DRB1, SCTR, AURKA, OR2H1, SPTA1, CDKN2A, OR2G3, P2RY10, KLHL9, SSNA1, BCS1L, SLC2A1, KISS1R, ZNF436

Column: mmc8.xlsx-Data_S7_Curated_geneset_list-Unnamed_290
Genes (16): SPTAN1, ZNF611, RPL39, OR1M1, CRTAM, DYNLL1, PPP1CA, CCL2, GPR65, SLC2A2, HLA-DRB3, OR1L3, PPP2CB, SYCP1, GLP1R, CDKN1B

Column: mmc8.xlsx-Data_S7_Curated_geneset_list-Unnamed_291
Genes (17): GNA11, OR5H6, SLC2A3, HLA-DRB5, OR1L1, PPP1CB, PPP2R1A, OR7G1, GALR3, SPTB, CDC23, BUB1, MED25, CDKN1A, CCL3, LGMN, RPL41

Column: mmc8.xlsx-Data_S7_Curated_geneset_list-Unnamed_292
Genes (17): PPP2R1B, NCOA3, BUB1B, B2M, SLC2A4, RPL36A, CCL3L1, HLA-F, NPFF, EGF, SPTBN1, OR5H2, PPP1CC, OR1J2, GNA12, OR2A25, CDC16

Column: mmc8.xlsx-Data_S7_Curated_geneset_list-Unnamed_293
Genes (16): PSMA1, TERF1, PPP2R5A, HLA-G, LAMA3, OR4K5, MED9, USP9X, SLC2A5, CCL4, S1PR4, CCNA2, RPLP0, GHRH, SPTBN2, GNA15

Column: mmc8.xlsx-Data_S7_Curated_geneset_list-Unnamed_294
Genes (17): GNAI1, GHRHR, ETNK2, OR51G1, SLC3A1, CCNA1, TERF2, CCL5, LAMA2, ZNF484, SRC, HMGB1, PSMA2, GALR2, OR4A5, PPP2R5B, RPLP1

Column: mmc8.xlsx-Data_S7_Curated_geneset_list-Unnamed_295
Genes (18): CCNB1, HCAR3, PPP2R5C, TERT, RPLP2, GNAI2, CDKN2B, NR4A1, GHSR, CCL7, OR51B4, OR5H2, ZNF394, PSMA3, PI4K2B, SREBF1, SLC3A2, UBA52

Column: mmc8.xlsx-Data_S7_Curated_geneset_list-Unnamed_296
Genes (17): MED10, SLC4A1, EIF4E3, ARAF, GIP, PSMA4, CCK, OR2T27, GNAI3, TFDP1, CCND2, CCL11, AGPAT5, RPN1, PPP2R5D, OR51B2, MED22

Column: mmc8.xlsx-Data_S7_Curated_geneset_list-Unnamed_297
Genes (18): SLC4A2, RPN2, ZNF282, ACER3, XPO1, HRAS, GNAL, PPP2R5E, KLF5, CCKAR, AR, GIPR, TK2, PSMA5, OR52N1, BTRC, CCL16, OR4C45

Column: mmc8.xlsx-Data_S7_Curated_geneset_list-Unnamed_298
Genes (18): CCL17, CCKBR, SLC5A1, NR0B2, CNTN2, PDE7B, BIRC2, OR4F5, YWHAB, PI4K2A, ITGA6, PSMA6, OR2G2, CCND3, TP53, RPS2, SIRPG, GNAQ

Column: mmc8.xlsx-Data_S7_Curated_geneset_list-Unnamed_299
Genes (18): ITGA2, TBL1X, C5AR2, ETNK1, OR2C3, ZNF528, CCL19, F2RL3, OR2A4, RPS3, H2AC19, PSMA7, YWHAZ, BIRC3, SLC5A2, CCNE1, GNAS, PRCP

Column: mmc8.xlsx-Data_S7_Curated_geneset_list-Unnamed_300
Genes (18): GLI1, CCL20, ZFP36, TAAR5, RPS3A, MAML2, CCNH, SLC5A3, OR4K1, GNAT1, TCF4, SMPD3, SRGN, PSMB1, OR4A47, ARHGEF16, HSPA5, TUBA4A

Column: mmc8.xlsx-Data_S7_Curated_geneset_list-Unnamed_301
Genes (17): MED29, HSP90AB1, HNF1A, OR5AC2, CCL21, ZNF333, TUBG1, DOCK10, OR13C9, PSMB2, RPS4X, NUP37, PKMYT1, LPAR2, P2RY10, GNAT2, EGLN1

Column: mmc8.xlsx-Data_S7_Curated_geneset_list-Unnamed_302
Genes (17): ICAM1, GLP1R, GNAZ, WDR77, PRKACA, SLC5A5, HNF1B, TAAR2, OR11H1, OR4F17, RPS4Y1, PSMB3, CDK2, ZNF559, SMC3, SMPD4, CCL22

Column: mmc8.xlsx-Data_S7_Curated_geneset_list-Unnamed_303
Genes (17): BMP4, OR4K15, PRKAA2, MFN1, CCL25, TEAD2, GPR55, TCF3, GNA11, GNB1, SLC6A1, GEMIN7, RPS5, CCNB2, OR4A15, PSMB4, ICAM2

Column: mmc8.xlsx-Data_S7_Curated_geneset_list-Unnamed_304
Genes (17): TCF12, OR7A5, RPS6, GNB2, SLC6A2, CXCL6, GNA12, CCNE2, ZNF347, ICAM3, PSMB5, PRKACB, CDK4, S1PR2, GEMIN6, PRKAB2, OR8J3

Column: mmc8.xlsx-Data_S7_Curated_geneset_list-Unnamed_305
Genes (18): NUP85, ICAM4, PRKACA, RPS7, OR51G2, PSMB6, ZNF577, CRIPTO, PRKACG, BMP2, TYMS, OPN4, CXCL11, GNA15, CENPL, GNB3, OR7C2, SLC6A3

Column: mmc8.xlsx-Data_S7_Curated_geneset_list-Unnamed_306
Genes (17): OR10R2, PSMB7, PRKAR1A, GNAI1, GNG3, OR51E2, PRKACB, RPS8, EDC3, ZNF607, IRF8, SLC6A6, NR2F2, GLI2, P2RY14, LIN52, CXCL5

Column: mmc8.xlsx-Data_S7_Curated_geneset_list-Unnamed_307
Genes (16): PRKAR1B, PRKACG, ZNF496, SLC6A7, GNAI2, NUP214, XCL1, PPARG, ZW10, OR7C1, GNG4, OR4P4, TGFB1, RPS9, PSMB8, CFI

Column: mmc8.xlsx-Data_S7_Curated_geneset_list-Unnamed_308
Genes (16): BUB3, PSMB9, LEFTY2, CX3CL1, GNAI3, OR51E1, IFI27, OR4C15, VAC14, ZNF514, RPS10, GNG5, PRKAR2A, SLC6A9, AAAS, GLI3

Column: mmc8.xlsx-Data_S7_Curated_geneset_list-Unnamed_309
Genes (16): OR4A5, ANP32A, FAR2, PSMB10, AURKB, PPARD, SLC6A11, GNAL, ZNF382, RPS11, IFI35, TLN1, GNG7, CXCL12, PRKAR2B, OR52I2

Column: mmc8.xlsx-Data_S7_Curated_geneset_list-Unnamed_310
Genes (17): PTTG1, TNF, UBA52, OR2H2, ZNF587, TP53, PRKD1, IFIT2, NPFFR1, KIF15, OR4A16, GNG10, GNAO1, SLC6A12, RPS12, SEH1L, PRKCA

Column: mmc8.xlsx-Data_S7_Curated_geneset_list-Unnamed_311
Genes (17): IFIT1, SLC7A1, OR4A15, PRKCB, CXCR5, UBE2D1, TRIO, GNAQ, OR4S1, GNG11, E2F3, PSMF1, RAE1, ZNF566, PSMC1, GPCPD1, RPS13

Column: mmc8.xlsx-Data_S7_Curated_geneset_list-Unnamed_312
Genes (17): PRKCD, GNAS, OR10W1, SLC7A2, UBE2E1, GNGT1, HELZ2, RPS14, PSMC2, TRPC3, GEMIN2, IFIT3, KIF23, SHH, LGMN, E2F2, OR2T6

Column: mmc8.xlsx-Data_S7_Curated_geneset_list-Unnamed_313
Genes (17): PSAP, OR4C13, GNGT2, SLC8A2, UBE2I, RUNX2, TRPC4, PRKCE, RPS15, GNAT1, OR2AE1, PSMC3, P2RY12, IFNA1, PIK3CA, CNOT12, CEP41

Column: mmc8.xlsx-Data_S7_Curated_geneset_list-Unnamed_314
Genes (16): PRKCG, IFNA2, RPS15A, CEP135, WEE1, GNRH1, OR4C12, NCOA1, PIK3CB, TRPC5, INPP5E, SLC8A1, PSMC4, OR4F16, KHSRP, GNAT2

Column: mmc8.xlsx-Data_S7_Curated_geneset_list-Unnamed_315
Genes (16): XPO1, OR6N2, GNRH2, PSMC5, SLC8A3, CCNE2, RPS16, TNFSF13, KAT2B, TRPC6, PRKCH, IFNA4, CEP57, GNAZ, OR6C74, ASAH2

Column: mmc8.xlsx-Data_S7_Curated_geneset_list-Unnamed_316
Genes (15): GNB1, GNRHR, KNTC1, YWHAE, SPHK2, SLC9A1, PRKCQ, CDK6, IFNA5, OR6C3, NR1I2, RPS17, RPL14, OR6K2, PSMC6

Column: mmc8.xlsx-Data_S7_Curated_geneset_list-Unnamed_317
Genes (15): PRKCZ, GNB2, CNOT9, OR2G3, AGPAT3, SLC9A2, IFNA6, PSMD1, CCNC, CCR10, FAS, OR10A7, CKAP5, RPS18, YWHAG

Column: mmc8.xlsx-Data_S7_Curated_geneset_list-Unnamed_318
Genes (16): PSMD2, ALMS1, GNB3, AGPAT4, IFNA7, ZNF30, RPS19, BORCS8, PRKG1, OR51B5, CDK1, OR14A16, SLC9A3, KLK3, OR2G2, MAPKAPK2

Column: mmc8.xlsx-Data_S7_Curated_geneset_list-Unnamed_319
Genes (16): TUBA1A, OR10G2, CHPT1, PIK3CD, GINS1, PRKG2, PSMD3, RPS20, IFNA8, SLC9A5, OR10AG1, ZNF551, OR2C3, GNG3, SMO, CNOT8

Column: mmc8.xlsx-Data_S7_Curated_geneset_list-Unnamed_320
Genes (16): PSMD4, RPL23, GNG4, PSMD6, MAPK1, SST, ZNF616, FASLG, OR5J2, SLC11A1, RPS21, BAAT, OR10H3, MIS12, OR5V1, IFNA10

Column: mmc8.xlsx-Data_S7_Curated_geneset_list-Unnamed_321
Genes (16): FZD2, ZNF468, PSMD5, PNPLA2, OR2B2, CDC6, PSMF1, IFNA14, SSTR1, RPS23, OR2T29, SLC12A1, GNG5, MAPK3, CENPM, GPR4

Column: mmc8.xlsx-Data_S7_Curated_geneset_list-Unnamed_322
Genes (17): SSTR2, SLC44A2, ZNF160, RPS24, NUP37, OR1A1, NUP155, CDC20, PSMD7, TYROBP, GNG7, IFNA16, XCR1, GNG12, SLC12A2, OR10G3, HDAC1

Column: mmc8.xlsx-Data_S7_Curated_geneset_list-Unnamed_323
Genes (16): MED30, SLC12A4, OR10H2, CDC25A, CENPO, PROC, IFNA17, HDAC2, OR4C13, SSTR3, RPS25, TGS1, PSMD8, GNG10, OR1D4, PTEN

Column: mmc8.xlsx-Data_S7_Curated_geneset_list-Unnamed_324
Genes (17): IFNA21, SSTR4, CDC25B, VASP, OR4C12, RPS26, NUP93, PIK3CG, GNG11, PROS1, PSMD9, OR10H1, CENPU, CCNT1, SLC13A1, OR1D5, GPAM

Column: mmc8.xlsx-Data_S7_Curated_geneset_list-Unnamed_325
Genes (17): EIF4A3, GBA2, OR4C3, RPS27, CKS1B, GNGT1, SLC14A1, SLC7A10, IFNAR1, EZR, ZNF605, CDC25C, NPBWR1, OR1E1, NUP85, SMURF1, SSTR5

Column: mmc8.xlsx-Data_S7_Curated_geneset_list-Unnamed_326
Genes (17): PSMD10, SLC15A1, WNT1, NUP58, OR1L1, GBA3, GNGT2, PSAP, IL6, CCNT2, CDC27, IFNAR2, CEP76, OR1E2, OR51V1, BRS3, RPS27A

Column: mmc8.xlsx-Data_S7_Curated_geneset_list-Unnamed_327
Genes (16): OR1G1, WNT10B, KIF15, NTRK1, PSMD11, XCL2, SLC15A2, PSMD6, TRIB3, RPS28, IFNB1, DSN1, ZNF625, GNRH1, OR11A1, OR8D1

Column: mmc8.xlsx-Data_S7_Curated_geneset_list-Unnamed_328
Genes (16): GNRH2, POM121, YWHAB, OR8D2, PCYT2, PIK3R1, PSMD12, SLC16A1, TRPC7, RPS29, TAC1, IFNG, OR3A3, CENPT, ADCY3, ZNF439

Column: mmc8.xlsx-Data_S7_Curated_geneset_list-Unnamed_329
Genes (16): GALNT11, ZNF479, PTGIR, PSMD13, CEP290, OR6A2, CALML5, OR8B4, RBP2, IFNGR1, PIK3R2, TACR2, CACNA1S, GNRHR, SLC17A1, SMG7

Column: mmc8.xlsx-Data_S7_Curated_geneset_list-Unnamed_330
Genes (14): BAD, CEP63, SLC34A1, OR1L3, OR9G4, CCR10, IFNGR2, ZNF300, PTK2, TAC3, RBM8A, ELOVL5, SEC13, CACNB1

Column: mmc8.xlsx-Data_S7_Curated_geneset_list-Unnamed_331
Genes (14): RORA, PSME1, ZNF585B, PDE1C, TACR1, NUP153, OR51B5, NUP43, KIF13A, CACNB2, DOCK6, NPBWR2, CEP70, SLC18A1

Column: mmc8.xlsx-Data_S7_Curated_geneset_list-Unnamed_332
Genes (12): CACNB3, SLC18A2, OR10A4, TACR3, PSME2, BDH1, APP, PTPN1, OR10AG1, B9D2, MED14, CNGA3

Column: mmc8.xlsx-Data_S7_Curated_geneset_list-Unnamed_333
Genes (12): RXRA, PTPN6, NDEL1, TBXA2R, OR5J2, CXCR3, ZNF235, TICAM2, CNGA4, PTEN, SLC20A1, CACNB4

Column: mmc8.xlsx-Data_S7_Curated_geneset_list-Unnamed_334
Genes (12): IKBKB, GPR4, CDT1, ZNF561, MSMO1, OR8S1, JAM2, ST8SIA4, TRIB3, C3, SLC20A2, OR4N4

Column: mmc8.xlsx-Data_S7_Curated_geneset_list-Unnamed_335
Genes (12): SLCO2A1, PTPN6, UTS2R, OR52B2, TBL1XR1, RAB5A, ZNF101, C3AR1, IL1A, SC5D, XCR1, SEH1L

Column: mmc8.xlsx-Data_S7_Curated_geneset_list-Unnamed_336
Genes (12): SLCO1A2, OR4C13, PTPRC, RAC1, OR4E2, KIF18A, SCP2, IL1B, TRH, MYH14, ZNF264, NPW

Column: mmc8.xlsx-Data_S7_Curated_geneset_list-Unnamed_337
Genes (12): MED23, OR5L2, TRHR, PVR, GPR17, IL1R1, SMC1A, SDC1, OR4C12, SLC22A1, RAC2, SEMA6D

Column: mmc8.xlsx-Data_S7_Curated_geneset_list-Unnamed_338
Genes (12): NECTIN2, RAD51C, NPBWR1, MED17, ABCG5, OR5K1, IL1RAP, ST8SIA2, SLC22A3, GPR18, TSHB, H3-4

Column: mmc8.xlsx-Data_S7_Curated_geneset_list-Unnamed_339
Genes (12): SLC22A2, IL1RN, OR2L13, TSHR, RAD51B, ABCG8, MED26, OR51V1, H4C9, MED25, OR2Z1, RAC1

Column: mmc8.xlsx-Data_S7_Curated_geneset_list-Unnamed_340
Genes (10): MED27, SLC22A4, NCOA3, RAF1, OR8D1, OR10H5, C5, CDC7, OR4D1, IL2

Column: mmc8.xlsx-Data_S7_Curated_geneset_list-Unnamed_341
Genes (12): PRKACA, SLC22A5, C5AR1, MED10, RAP1A, GALNT17, IL2RA, OR8D2, CDC45, MED7, MTMR14, OR2L13

Column: mmc8.xlsx-Data_S7_Curated_geneset_list-Unnamed_342
Genes (11): OR8B4, NCK2, IL2RB, RAP1B, PLA2G2F, H2AC14, SLC2A11, OPN1MW2, PRKACB, MED20, OR14A16

Column: mmc8.xlsx-Data_S7_Curated_geneset_list-Unnamed_343
Genes (11): OR9G4, LPAR4, ZNF254, IL2RG, ABCC8, SEMA7A, CERK, PRKACG, GNB4, RAP1GAP, H2AC6

Column: mmc8.xlsx-Data_S7_Curated_geneset_list-Unnamed_344
Genes (11): NPBWR2, OR1J2, CNTNAP1, SELL, IL3, TF, NR1D1, H2AC4, MCHR1, REL, ELOVL1

Column: mmc8.xlsx-Data_S7_Curated_geneset_list-Unnamed_345
Genes (11): SELP, HELZ2, RELA, H2AC18, IL3RA, GPER1, OR10J1, OR10A4, NCOR1, BMP1, TFRC

Column: mmc8.xlsx-Data_S7_Curated_geneset_list-Unnamed_346
Genes (11): OR4F3, H2AC20, CXCR3, IL5, RBSN, LPIN3, NCOR2, TPR, OR2V2, UNC5C, RNF4

Column: mmc8.xlsx-Data_S7_Curated_geneset_list-Unnamed_347
Genes (9): PRLHR, IL5RA, RNF6, ZNF432, POTEM, OR2A42, VIP, MLNR, NCOA1

Column: mmc8.xlsx-Data_S7_Curated_geneset_list-Unnamed_348
Genes (12): OR4N4, TGS1, SLC35A2, FFAR1, OR2V2, IL6, VIPR1, ASAH2B, RPS6KB2, H2BC13, KIF9, NUMB

Column: mmc8.xlsx-Data_S7_Curated_geneset_list-Unnamed_349
Genes (10): VIPR2, SLC30A1, MAML1, NRP2, UTS2R, H2BC15, SLC10A1, RPS27A, IL6R, FFAR3

Column: mmc8.xlsx-Data_S7_Curated_geneset_list-Unnamed_350
Genes (11): FFAR2, IL6ST, MED24, CNGB1, H2BC14, SLC30A2, NPW, RNF123, WNT1, NRP1, SLC10A2

Column: mmc8.xlsx-Data_S7_Curated_geneset_list-Unnamed_351
Genes (11): GPR17, SLC30A3, OR7A17, SHC1, MED12, GRK5, UBE2O, WNT2, SLC25A1, HDAC3, IL7

Column: mmc8.xlsx-Data_S7_Curated_geneset_list-Unnamed_352
Genes (11): IL7R, CDK5R1, NUP37, P2RY12, SLCO1A2, ABR, OR13G1, WNT3, SEC13, NR1I3, GPR18

Column: mmc8.xlsx-Data_S7_Curated_geneset_list-Unnamed_353
Genes (12): H2BC9, WNT5A, CACNA1I, OR2Z1, NR1D2, CXCL1, SLC39A7, BLK, OR2Y1, IL18, KLC2, SMARCD3

Column: mmc8.xlsx-Data_S7_Curated_geneset_list-Unnamed_354
Genes (10): ATP8B4, SLC3A2, WNT6, SELL, INPPL1, OR10H5, OR6S1, CACNA1H, CXCL2, SMPD1

Column: mmc8.xlsx-Data_S7_Curated_geneset_list-Unnamed_355
Genes (9): CYBRD1, OR9A2, OR2L13, CXCL3, WNT7A, IRAK1, CACNA1G, BLMH, SMPD2

Column: mmc8.xlsx-Data_S7_Curated_geneset_list-Unnamed_356
Genes (11): H2BC17, NUP85, OR14A16, SQLE, FBXW4, IRAK2, PJA1, CCNC, GRP, OR2B6, WNT7B

Column: mmc8.xlsx-Data_S7_Curated_geneset_list-Unnamed_357
Genes (11): H2BC21, H3C13, IRF1, LPAR4, SRD5A1, WNT8B, FOXH1, MLST8, GRPR, OR2F1, GLRA3

Column: mmc8.xlsx-Data_S7_Curated_geneset_list-Unnamed_358
Genes (10): OR4M1, IRF2, MCHR1, NUF2, SRD5A2, CCND3, GPR132, WNT10B, SLC8B1, RNF25

Column: mmc8.xlsx-Data_S7_Curated_geneset_list-Unnamed_359
Genes (10): WASL, OR12D2, ANXA1, IRF3, H4C1, SLC8A2, WNT11, NUP214, GPER1, AKR1D1

Column: mmc8.xlsx-Data_S7_Curated_geneset_list-Unnamed_360
Genes (10): RPS6KA4, OR2B11, H4C4, HCRT, SLC44A4, OR2V2, WNT2B, IRF4, SREBF1, SLC8A1

Column: mmc8.xlsx-Data_S7_Curated_geneset_list-Unnamed_361
Genes (11): SREBF2, HCRTR1, WNT9A, AAAS, MLNR, ST6GAL1, SH3GL2, UNC5A, SLC8A3, IRF5, H4C6

Column: mmc8.xlsx-Data_S7_Curated_geneset_list-Unnamed_362
Genes (12): SHC1, HCRTR2, IRF6, H4C12, SEMA5A, GPR39, OR8B8, SLC2A10, WNT9B, STAR, SLC16A1, ST3GAL1

Column: mmc8.xlsx-Data_S7_Curated_geneset_list-Unnamed_363
Genes (11): CXCR4, SLC7A5, TAAR6, SOD1, OR8G1, FFAR1, IRF7, ST3GAL2, MED30, ELOVL4, H4C11

Column: mmc8.xlsx-Data_S7_Curated_geneset_list-Unnamed_364
Genes (11): HRH1, SULT2A1, SOS1, IRS1, FZD5, OR4D2, FFAR3, H4C3, ARTN, SLC38A1, GNPNAT1

Column: mmc8.xlsx-Data_S7_Curated_geneset_list-Unnamed_365
Genes (12): FFAR2, ACVR1B, H4C8, SLC14A2, OR4Q3, ISG20, SPARC, CALCA, ST3GAL3, MED22, ANAPC1, HRH2

Column: mmc8.xlsx-Data_S7_Curated_geneset_list-Unnamed_366
Genes (10): H4C2, ITGAL, OR10A3, SMURF2, SEH1L, GRK5, SPN, CALCB, HTR1A, BOC

Column: mmc8.xlsx-Data_S7_Curated_geneset_list-Unnamed_367
Genes (10): FZD3, TBL1X, SRC, H4C5, PRKG1, SLC4A9, HTR1B, ACVR2A, GRB2, ITGAV

Column: mmc8.xlsx-Data_S7_Curated_geneset_list-Unnamed_368
Genes (11): TEAD1, KLC2, RPS6KA5, ITGB1, STIM1, OR1J4, H4C13, ADM2, HTR1D, ABR, SLC41A2

Column: mmc8.xlsx-Data_S7_Curated_geneset_list-Unnamed_369
Genes (10): WNT10A, MED14, H4C14, HTR1E, GRM1, TEAD4, STX4, SLC9A7, PRKG2, ITGB2
